Gene lists read by software from the paper's tables and supplementary files (Rummagene). Names were converted to human gene symbols, whatever the organism studied; row order is not kept.

Genes (35): BRSK1 BRSK2 CDKN1A CDKN1B CDKN1C CDKN2A CDKN2B CDKN2C CDKN2D DYRK1A DYRK1B E2F4 E2F5 LATS1 LATS2 LIN37 LIN52 LIN54 LIN9 MARK1 MARK2 MARK3 MARK4 NUAK1 NUAK2 PRKAA1 PRKAA2 RB1 RBBP4 RBL1 RBL2 SIK1 SIK2 SNRK STK11
Column: elife-91766-fig1-figsupp1-data1.xlsx-Sheet1-Unnamed_7

Paper: PMC11257678
